Paper: PMC11544798
Source: Rummagene, which extracts columns of genes from supplementary tables. Genes are given as human symbols even where the study used another organism, and not in the table's order.

Column: cells-13-01810.nxml-Table_3-Gene_Symbol
Genes (23): ABCE1, ACTL8, ALDH3A1, ARSL, CACYBP, CCND2, CD70, CDC25A, CDC6, CEACAM5, CEACAM6, CHORDC1, GDF15, HSPE1, INPP5D, KCNN4, PLK2, PLLP, POLR3G, RRM2, RRS1, TIGAR, TNFSF9
